Paper: PMC11638537 (part 1 of 2)
Gene lists read by software from the paper's tables and supplementary files (Rummagene). Names were converted to human gene symbols, whatever the organism studied; row order is not kept.

Column: Table_2.XLSX-Sheet3-Unnamed_2; Table_2.XLSX-Sheet4-Unnamed_20; Table_2.XLSX-Sheet5-Unnamed_3; Table_2.XLSX-Sheet6-Unnamed_3; Table_2.XLSX-Sheet7-Unnamed_2; and 7 more
Genes (73): KITLG, CD5, CCL19, GDNF, FGF21, CXCL6, CST5, DNER, FGF23, ARTN, STAMBPL1, IL7, CXCL11, TSLP, IL2RB, CCL2, IL10RA, CCL20, CCL23, IL17C, CXCL1, TNFSF12, CCL7, IL20RA, HGF, FGF19, MMP10, FLT3LG, CXCL9, IL5, IL18, TNFRSF9, IL6, IL10, IL4, SULT1A1, CD6, NRTN, TNFSF14, CXCL10, IL12B, CCL13, IL2, CD40LG, CCL4, ADA, CDCP1, IL13, TNF, IL17A, CCL8, IL10RB, CASP8, CCL28, IL1A, TNFSF10, LIFR, OSM, FGF5, TNFRSF11B, NTF3, TNFSF11, CD274, CCL11, CCL25, LIF, CX3CL1, CSF1, IL22RA1, SIRT2, IFNG, CXCL5, SLAMF1

Column: Table_2.XLSX-Sheet4-Unnamed_11
Genes (1190): GCH1, KNG1, TIGD4, CDC73, SLC38A2, NUDT12, EPHA4, PLCB4, METAP1, SPI1, PCDH7, TCERG1L, WDPCP, SAMD12, SLC39A13, IL7R, PRKCE, FNDC3B, EGLN3, MRFAP1, TSNARE1, DUSP6, KCNC2, ADAMTSL3, HLA-DQA1, PON1, LRATD1, FTO, SEC24D, VAV1, ING3, CCR2, CIC, RREB1, COL22A1, MED12L, CCDC66, LILRA4, TGFA, RCN1, INSL4, UGT8, MKI67, PEBP4, BTBD9, HDGFL1, NOP58, CGRRF1, ASB3, NAV1, SLC29A3, PRDM14, PLD5, RHBDD2, COL27A1, RPL9, CASP3, KLF17, BCKDHB, POMGNT2, TRIB1, BASP1, GTPBP4, TCF21, IL1R2, KCNMA1, RAB7A, CREM, PABPC4L, RGS17, CTNNA3, ANKRD50, CCR3, CCL21, DAB2, SPATA31D4, DLGAP1, MMP3, B3GNT2, TLR1, RNASE4, SGCG, SLC2A6, GRID1, MFHAS1, CENPC, GRHL2, ART3, SORCS2, TRAF7, KLF6, TRPS1, HOMER1, KCTD6, HHEX, MMP20, CRPPA, NT5E, COG5, ISX, SLAIN1, SLC35H1, ARAP3, SGSM2, PRKN, SRD5A2, XKR3, RAPGEF4, TREML2, CLEC4M, CFAP299, CAST, ADAMTS18, DENND5B, CD6, MAF, REV3L, RAB28, UVRAG, DUS3L, LIFR, KHDRBS3, CNTNAP5, CTNNA2, MFNG, NTRK3, MAPDA, PAPOLA, SERTAD2, BCAS1, BTNL8, CDH2, TMEM182, ELK3, LY9, PPARGC1A, FGF5, GRK5, CECR2, AADAC, NLRP2, KCTD1, EFNB2, KCNJ6, TNFSF11, PSMG2, PEX10, LMAN2, HSF2, SEMA4D, MS4A10, RANBP3, BANK1, DOK4, TAFA2, MCF2L, CNTN4, SHROOM3, CCR7, BCL2A1, SUMF1, CST5, NOBOX, ROPN1, FCN1, P2RY2, EPB41L2, ARID1A, DMRT2, PARD3, ASIC2, MED10, CNIH3, TAGLN2, CYBRD1, FGF23, SNX13, CPN2, E2F3, NAV2, PPEF2, ADRA1A, RUNX3, USP6NL, ATP1B3, WWC1, PSKH1, DACT2, NFE2, SLC30A8, KIF3A, TSPAN11, SMAD6, C2CD3, COPG2, TAGLN3, SCTR, SLC22A4, TTLL10, HNF4A, SPRED2, GRIK3, ACOXL, CAT, VGLL4, SIRT2, CDCP1, NOLC1, COMP, CPVL, ANKRD6, ZFPM1, WFDC2, PRDM13, ATP5MJ, TENM2, CD151, PPP4R2, MAPK8IP3, TMEM171, GRM1, ZNHIT3, SLC40A1, LRRC4C, RMND5B, PID1, SPDYE5, PRDM8, ARID1B, GDNF, FYCO1, TNFRSF10A, DCDC2C, ZIC2, PHB1, QTMAN, ABCA1, EXOC6, CTSL, PCDH17, DHX35, XPNPEP1, GOLM1, STK32A, TLE1, FBXL17, EXOC2, LYZL1, CCL2, CFAP20DC, CGNL1, SCG2, KCTD12, DIRAS2, ADGRB3, RAD17, ANTXR2, PRELP, IL1RN, CYLC2, HGSNAT, IGF2BP2, TFEC, ANKFN1, SLC9A4, POLR1A, NBPF12, PTBP2, SLC37A1, HTR1B, PERM1, PLEKHM3, CARD18, DNM3, NCR1, SGCZ, ST3GAL4, KANK2, MYO16, MTHFD1L, SYT1, MEF2C, OBP2B, CD274, ADAM12, SNX21, CCDC146, LIPI, HS3ST4, RASSF2, XKR4, UBR3, GADD45G, TRIB2, QTGAL, SLC24A4, SLC43A2, SPRY1, SORCS1, UBE2L3, RSL24D1, POLR2F, CHST9, PTPRT, CCDC60, RAPGEF2, RBM17, COL4A4, ATOH1, RUNX1, ZIC4, RPS26, RAD18, B3GAT1, C16orf95, RASGRF1, HLA-B, ABCA6, CORIN, PTS, FANK1, BRD1, SCN8A, PRDM4, CHLSN, MICB, IL36R, CCRL2, COLEC10, PLPP3, TMPO, GAP43, OCEL1, APOC1, SGK1, KLF4, PLEC, SPTLC3, RAC2, HMCN2, AHNAK, CLK1, KCNQ1, OBSCN, PTH2R, GLT1D1, CREB5, CHL1, CRYBB2, OPRM1, KIF26B, MAGI2, FERMT1, TMTC2, PCDH10, OLIG1, CCER1, CD72, EYA1, CA12, ZFP64, GBE1, TMEM114, OSR1, PRRC1, MBL2, FCGR3B, GSTM5, SCFD2, LRPPRC, MSX2, CDH12, MAB21L3, SLC39A12, C1orf174, ATXN2, SLC34A1, C12orf42, EFCAB5, TMEM123, PDE4D, FHIP1A, BTC, GUCY1A2, CELSR2, NRXN1, ETV3, NRG3, ADA2, UBXN2B, CDH11, SPATA16, SH2B3, VRK1, ROBO1, NFATC2, DTD1, SHCBP1, RAD51B, TSHZ2, FOXF1, PUM3, MKRN3, LNPK, ACO1, MMP16, PLEKHG6, ARSA, STIM2, PDHB, NTMT1, RNGTT, PRKAR1B, MYH15, NXPH1, CTSB, MAFB, ADAMTS9, SP4, TACR3, ST6GAL2, GLIS3, SGF29, ZNF398, EEF2KMT, CCND3, TET2, FAM76B, TSKU, SORCS3, ESRRG, GYPA, GRK6, C11orf65, TBC1D3F, MOCS1, BLID, ZNF497, RAB2A, SLC9A9, GRXCR1, DNER, MAN2A1, CIDEA, SHISA9, ASNS, PLEK, MUC22, ADA, RPH3AL, CCDC175, ELAVL2, DISP1, NALF1, APBB2, FZD4, RMDN2, SERPINA1, NAF1, SBK1, SIX3, FTMT, LAMC3, NOTCH4, NGF, CUX2, ZNF624, MRPL14, RNLS, ADAMTSL1, MEI4, FUT3, GPR12, UBAP2, TNIP1, CSGALNACT1, DSC1, U2SURP, CDH18, L2HGDH, TNXB, DDX1, SPINK5, LIMS1, PCSK5, BCL2L11, MEIS1, C3, SPNS3, BRINP3, ZBTB7C, ADGRV1, EVA1C, IL7, ABAT, TPRA1, ATXN7L3B, PCSK1, SYNPO2L, NEDD1, EYS, AFDN, SVIL, TIPRL, HAND2, AMY1C, ATP10B, PIP4P1, CLSTN2, TRIM63, PDK1, KLF15, FOXF2, INTU, NOP56, SNTG1, ARHGEF3, FAM174B, CCL8, GAB4, PRDM5, RBPJ, CCNG1, ELAVL1, ADAMTS12, DCST2, SENP6, ID4, SPTLC1, KCNJ15, TIAM1, RPH3A, HELZ, SLC38A4, MRPL36, CTSO, PAH, COXFA4, HORMAD2, ESRRB, TFAP2C, C16orf96, MAP1LC3B2, CACNA2D3, CNBD1, IP6K3, KIF9, PLLP, ERG, ING5, KIAA0586, CMKLR2, GPALPP1, HS3ST3B1, SALL3, LUZP2, PRKCA, RCOR3, SCARB2, C12orf75, NXPE4, SEMA6A, SLC7A2, ACVR2A, DOCK8, POU3F3, DLG4, AHCYL1, NPY, IL12B, ASTN1, MMP13, PCDH9, TAC3, KSR2, B4GALT1, RAC1, SLC25A24, HLA-C, PTPRN2, CDYL2, PKIG, CCL1, VTI1A, SHH, ZNF532, CXCR5, NKAIN2, ADARB2, PLCG2, HTR2A, TMC2, ADGRB2, CEMIP, POM121L12, PKN2, GYPB, CCDC190, SPOCD1, TDRD5, KIRREL3, PRRX2, C4orf51, NRXN3, WDR11, SINHCAF, PALMD, DNAH14, CHD7, DUSP16, LTF, PITX2, KCNMB2, RNF32, TNFRSF9, REEP3, PRR15, UBLCP1, CNTN6, CAND1, C6orf15, DDX18, TMEM135, CNR1, PIK3CD, RANBP3L, IFNA1, SLITRK6, TBC1D22A, GLRA3, BACE2, RAD51AP2, RBFOX1, DUSP10, DARS1, COX7C, SCGB2B2, MKX, MYRIP, DCPS, BAIAP2L1, TTPAL, AKAP6, SOX5, SAV1, ERICH4, BBS10, AMPH, PDX1, PTPRD, AKIRIN2, ENTPD7, RNF144A, ROBO2, DYRK2, STK3, C7orf25, FHIT, PBK, CTLA4, FLT3, ANK1, CDH13, C10orf90, POMZP3, HEATR9, SULF2, CCL28, WDR88, MYH3, ASGR1, CSNK1A1L, UNC5CL, CD244, HLA-DRB5, PPP4R4, DCC, NHERF1, HLX, PPP1R3B, CHD3, IKBKB, POU2AF2, TFCP2L1, FAM220A, TLL1, ATPSCKMT, PPFIA2, NFATC1, ZNF423, SEMA3C, ZC3H18, ST6GAL1, C4orf33, MICA, ETS1, ARAP2, OR10H5, CETP, DGKB, SLC16A9, UAP1, GPAT3, N4BP1, H1-7, NPHS2, PFKFB3, FCHSD2, LARP4, MBNL1, GRAMD2B, KCNJ10, P2RY1, IRF2, ISCA1, ZNF304, BMP6, FLRT2, SLC22A5, SYT16, TGFB1, CTNND2, SYNDIG1, PPARGC1B, VAX2, TNFSF12, DTWD2, AP3D1, DUSP15, FUT2, ZBTB16, CD276, TTC8, UNC5D, MACROD2, TMPRSS11E, ADCYAP1, TBC1D26, DPP6, TNNT3, CX3CR1, WAC, HK2, LRP1B, GPC5, TEX9, GCNT1, HGF, JADE2, RPN1, DLG2, BHLHE40, SPRR2F, ROR2, SOX6, TNFSF10, MAL2, GARIN4, LILRB2, GFRA2, CDYL, S100A7A, EIF2B5, FBXW10B, BCAS3, TAPT1, TEK, SLC39A8, ADGRE3, S100A9, NT5DC3, S1PR1, TPCN2, CLMN, NDN, FLI1, TMEM132D, GALC, NOL4, RBM19, NUB1, RNF144B, SULF1, ZEB2, BACH2, COLEC12, NOD1, ABCA13, PRKCZ, RNF6, SH3GL3, LTA4H, NSMCE2, TMEM132C, AEBP2, LGALS3BP, JMJD1C, FAM241A, PLEKHG5, EPSTI1, RFX2, PCIF1, BLK, TFF1, PLPP1, TNFSF8, APOH, FTH1, FGF18, UBE2J1, KCNB2, TRIM36, NFE2L3, NETO1, PECR, LRRC75A, PTEN, PITX1, MARCO, SLC44A3, PBX4, MOGAT2, ZNF462, PPDPFL, LMO4, WDR7, PMP22, SMAD9, CH25H, SLC28A3, NACA, ZC3H3, ID2, PRR16, LGR6, HGFAC, GRAMD1B, PPL, BARD1, PRKCQ, GRIP2, PAX7, CCDC122, TERT, PLD1, PRKCB, GGTLC1, SOX14, WFDC1, SNX9, TNIK, CFAP161, IGFBP7, ANKS3, POC5, IRX4, MMP27, PRKG2, ADRB1, NABP1, WWOX, FAM241B, EIF3B, XRCC2, LDLRAD2, MMD, NLRC4, MYO3B, N4BP2, POU5F1, KIF4B, CADM1, PLTP, GCKR, PSMG1, USP25, DAZL, APIP, ZNF804B, EXD3, PLAC8, PDE8A, PEX2, C8orf34, ANKRD33, LGALS3, SLC35D2, LPA, CCDC59, SMTNL2, SH3PXD2A, ARMH4, PLG, A1BG, TRERF1, TXNL4B, ATP2B2, IL6R, FRG1, SLC35G4, LCLAT1, MOB3B, AUTS2, NTRK2, KAZN, ZNF519, CTPS1, FAT4, TAFA5, MYO7A, TP63, IL33, IFTAP, CUX1, HLA-DRA, RHOJ, RIC1, KCNU1, STX18, HBG2, CDH20, VPS37C, B4GALNT3, ADAMTS5, ADAMTS1, GRIP1, ATG4C, PRR5, PSG9, ST3GAL3, TUBA3E, MMP8, GALNT18, PSMD3, USH2A, NAALADL2, SP2, AMOTL1, CCDC63, HBQ1, LTBR, RMND5A, GALR1, RSPO3, LMO3, CCL20, ADGRL2, BRD3, FLACC1, SMOC1, NRXN2, SGSM1, GPM6A, HLA-DQB1, PRDM16, SLITRK1, CARD10, LDLRAD3, AMPD3, ACAD11, IL10, CD34, ZBTB20, AGAP1, TRAF3, PADI4, ZEB1, ZNF569, PPP6R2, GDI2, ZSCAN23, NECTIN1, CTAGE1, CXCL8, KIF13A, UFM1, ANKRD62, KLF2, STAMBP, CXCL1, STEAP1, HAAO, HACD1, NLRP6, RBMS1, KIAA0232, CPNE2, HES1, KLKB1, GGNBP2, ADGRL1, ABHD2, ATP23, TRMO, MFSD1, ACKR1, ZBTB38, PPP2R5C, CBLN2, FBN3, RASGEF1B, CD48, GIMAP8, OR52K2, ZNF837, USP10, PLAUR, EDIL3, NUDT6, METTL4, AGAP6, MTHFS, EMP3, TRIM15, MTAP, DST, PXK, MMP10, ZNF608, PBX3, ARPP21, GREM2, PRLR, SDAD1, ZHX2, LCORL, IL10RA, MRTFB, LRRK1, CRNKL1, OR9K2, TNFRSF11B, SLC6A6, CCL3, ANO2, FUT8, PRMT3, LPAR3, GCAT, SLAMF1, RPS6KA2, TAC4, HCN1, LIN7A, CFAP61, HAS2, KDM4C, TNS3, CCL11, LPP, IL38, MTRF1, CPA6, CLVS1, C17orf67, SLC12A5, DMRTA1, LRRIQ1, PDHA2, ZNF80, MEF2A, KIT, MINAR1, CACHD1, IL15RA, HLA-DMB, MLXIPL, STAB2, CFH, SMIM21, FGF21, FOXB1, UGT2B11, HLA-DRB1, STC1, SCUBE1, ZNF484, PTPRS, MYT1L, IL26, BMAL1, EIPR1, MEF2D, CDH8, SDK1, CCL23, DRD1, MRPL39, KHDRBS2, ANKRD30B, OR11H4, CAMK4, NGEF, DSCAM, LAX1, DIPK2A, EPHX2, CEP170, FBLN1, PLEKHF2, PCDH18, ARHGAP42, SOD3, ZFP36L1, OPCML, EEFSEC, ABO, CSMD1, SNX30, DKK2, FAM78B, UGGT2, CENPF, SULT1C2, ZFPM2, CXCR4, LNX2, MAX, CD40, KIF6, CXCL5, CCL13, GRB10, MAML2, RALGAPA2, C8A, PHF14, PTPN1, SPPL3, TBX15, THBS2, CST1, KCMF1, SYNE1, B4GALNT2, LRRN2, MGRN1, GOLGA5, CXADR, NOAZFP, DCUN1D5, LINGO2, DLC1, SEC14L1, ZNF704, IGFBP3, HIVEP2, LLGL2, GYPC, SPINK2, ATP8B1, FGF9, TNFSF14, SETD2, GABRB3, CYP24A1, SUFU, NDUFA12, CSF1, OLFM3, TLE3, CLEC17A, TENM3, SNX18, ZNF333, COL24A1, TSPAN8, TRPC6, TSPAN15, DNAH8, CDK13, DMRT1, TSN, DYNC2H1, CNTN1, CA5A, ENO4, FSTL4, RRAGC, ZNF516, DNAJC13, KRT85, BCAT1, TMEM17, ZNF263, ZNF407, KIF1A, SLC46A3, FAS, ARK2N

Column: Table_2.XLSX-Sheet8-Unnamed_11
Genes (1188): CDH18, BCL2A1, NOP56, WFDC1, ADARB2, RNF144A, SPTLC3, CCDC175, SH3PXD2A, MMP3, MBNL1, SMTNL2, AKAP6, PPP4R4, TSNARE1, BLID, PTPN1, IL10RA, LRP1B, ZNF532, RAD17, DRD1, PRDM8, PTPRS, EFNB2, SEC24D, DMRT2, HLA-DRA, GPALPP1, RAPGEF4, A1BG, ZIC4, HTR1B, SERTAD2, ZNF804B, USP6NL, ARK2N, MAPK8IP3, GPC5, CD40, PBX4, GRAMD1B, LDLRAD3, PRR16, LRPPRC, CPA6, LIPI, FNDC3B, PKIG, SPRED2, UBAP2, IL12B, LMO3, PCSK5, MKRN3, AMY1C, GLT1D1, PITX2, BLK, RSPO3, C4orf33, CXADR, SNX13, CSMD1, UFM1, S100A7A, FAM241A, ATP10B, SHCBP1, TSHZ2, ARAP2, FAS, CSNK1A1L, MEF2D, GRID1, PSG9, TMEM182, CCL23, SHISA9, ATG4C, FAM241B, SLC7A2, BHLHE40, UNC5D, KCTD1, KCNJ15, CUX2, SEMA4D, TSN, CSF1, MMP8, DNAH8, USH2A, CA12, PLD5, KNG1, ZNF837, FBXL17, CBLN2, CMKLR2, REV3L, ARID1A, KIAA0586, ZEB2, SETD2, CDH13, CXCL5, OPRM1, RSL24D1, STAB2, GIMAP8, EIF2B5, RFX2, HEATR9, CD274, PITX1, CCL20, ETV3, LPAR3, KCNQ1, EFCAB5, ANK1, GRIP1, WFDC2, PLEKHF2, CXCL8, SLC37A1, RCN1, SUFU, SEMA6A, SBK1, RBM17, SLC46A3, NPHS2, IL7R, LTF, MAGI2, TFF1, GDNF, ANTXR2, ADA, IL38, ATXN2, S1PR1, COLEC10, IKBKB, RAD51B, MLXIPL, ESRRG, LGR6, GALR1, EYA1, CLSTN2, E2F3, ZNF516, RNF32, FBLN1, PPP4R2, CTNND2, LAMC3, PAPOLA, LPP, RALGAPA2, BCAS1, FUT2, FSTL4, SORCS3, MOGAT2, GRM1, CCL2, CTLA4, NSMCE2, PCDH7, IRX4, OR10H5, TNFSF12, KHDRBS3, PMP22, CLMN, IL1R2, ARID1B, SPPL3, HLA-DMB, NDN, FGF18, B4GALNT3, NTRK3, GYPC, LYZL1, POU3F3, FAT4, TAGLN3, IL6R, PRKCA, PRMT3, SLC28A3, NT5E, HS3ST4, SALL3, HIVEP2, POLR2F, BASP1, ENO4, SLC39A12, GYPA, SLC9A9, XRCC2, CAST, SHH, COL22A1, DLGAP1, IGFBP3, SNX21, IL33, DUSP10, COXFA4, DDX1, PEX10, SCN8A, SDK1, NFATC2, PAX7, CFAP161, CCDC66, MMD, AGAP6, SLC9A4, ABCA1, PRRX2, TBX15, SLC38A2, PPARGC1B, PRKCE, PRELP, CCNG1, GUCY1A2, SLC39A13, NAV2, CTNNA2, GTPBP4, SNX30, POMZP3, TENM3, GCKR, MAP1LC3B2, KCNMA1, KCNU1, PTPRD, PLCG2, DLG2, IGF2BP2, PTH2R, RBMS1, TEK, TNS3, GOLGA5, DUS3L, LY9, SH3GL3, ADGRL1, TRERF1, SGCG, ZNF407, DNER, DUSP6, DST, PID1, RAD51AP2, NOL4, CASP3, NOLC1, CCL11, MED10, ZHX2, TGFA, ABCA6, SULF1, NXPH1, PPARGC1A, CCL8, LILRB2, ACKR1, SLC16A9, CCL28, ZFP64, SLC35G4, ZFP36L1, NTRK2, PLLP, FLI1, PSMG1, CTPS1, TNIP1, PLEKHG5, N4BP1, N4BP2, CDYL2, THBS2, CLVS1, SLC38A4, ZNF304, TPRA1, PDHB, TMEM132C, MTHFS, RRAGC, PDK1, NAV1, SPNS3, KAZN, OBSCN, CYBRD1, PRDM16, GARIN4, ERICH4, ARPP21, POLR1A, TRIM15, FUT3, TNXB, CAT, CX3CR1, TMEM132D, ATP8B1, TSPAN15, DLG4, LIFR, PHB1, NUDT6, DISP1, MYO7A, VTI1A, WWC1, UAP1, UGT2B11, TIPRL, ELK3, NECTIN1, TAC4, ID2, EGLN3, PKN2, CCR7, STC1, ANKRD30B, DSCAM, TCERG1L, ADA2, GADD45G, DYNC2H1, PLEKHM3, CDH8, SLAIN1, UBXN2B, PLPP1, CCDC59, L2HGDH, CXCL1, GCH1, CREM, UNC5CL, PHF14, PADI4, EIPR1, ZFPM1, CHLSN, EEFSEC, KCNB2, PDHA2, BCL2L11, CLEC17A, C2CD3, ATXN7L3B, NAF1, ZNF624, CCL1, LDLRAD2, SOX6, TLE1, CD276, TRMO, ADRB1, ZNF423, SLC40A1, RANBP3, SORCS1, ENTPD7, LRRC4C, B3GNT2, MCF2L, RAD18, HAAO, GALNT18, TRAF3, VRK1, SLC39A8, TMEM171, ADAMTS12, KSR2, CCND3, FGF9, TSPAN11, ST3GAL3, MMP27, PXK, RUNX1, CCL3, NOP58, S100A9, HLA-B, LMO4, CHL1, ACAD11, TRPC6, SLAMF1, POU5F1, PRKN, ERG, POM121L12, ASB3, ST6GAL2, ZNF704, OLFM3, PAH, NFE2, TMC2, FLACC1, CST1, CPNE2, DCC, CFAP20DC, RPH3A, CUX1, CCDC190, HMCN2, APOC1, ADGRB3, GSTM5, PPDPFL, USP10, SPATA31D4, TENM2, COG5, CCDC60, TP63, TNNT3, LLGL2, RBFOX1, RASGEF1B, ROBO2, FTMT, HNF4A, KCTD12, FOXB1, HBG2, IL1RN, EDIL3, OPCML, MOCS1, KCTD6, SLITRK6, HLA-DQA1, HDGFL1, NOAZFP, MACROD2, TMEM17, GRHL2, RGS17, P2RY1, ZSCAN23, NFATC1, MEF2A, COX7C, SCG2, CCR3, AGAP1, NABP1, TRAF7, BTC, U2SURP, NDUFA12, MAN2A1, PSMG2, ISCA1, FAM220A, ATPSCKMT, GOLM1, C8orf34, DARS1, KDM4C, B4GALT1, EVA1C, CCER1, REEP3, KLF15, IFTAP, TLL1, CCDC63, ADAMTSL3, CCR2, MICB, DTD1, HACD1, MBL2, SLC30A8, PPFIA2, CACHD1, WDR11, OR9K2, PRR5, ZNF569, STK32A, CENPC, RAB7A, FTO, MFNG, GAP43, METTL4, SVIL, XKR3, SOX14, DMRTA1, RIC1, TAGLN2, ZNF497, CCRL2, RASSF2, CNIH3, CLK1, CTSO, PSKH1, PALMD, CFH, MAX, MINAR1, SIX3, TNFSF10, NT5DC3, OR11H4, PRRC1, TSKU, INTU, MAB21L3, SYNDIG1, ISX, GPAT3, ROR2, EIF3B, ETS1, NLRC4, SMOC1, SYNE1, GLRA3, DOK4, DMRT1, PRKG2, MMP20, LNX2, SLC35D2, INSL4, ZNF80, ARHGAP42, ADGRL2, KIF13A, MOB3B, ZBTB16, SCTR, CDH11, ZC3H3, CGRRF1, SAV1, C12orf42, CFAP299, CDK13, MYO16, ING3, PARD3, C8A, BMP6, BTBD9, OLIG1, ACO1, TACR3, JADE2, TEX9, CD6, TMEM123, ATOH1, CENPF, PERM1, RBPJ, TPCN2, RUNX3, LTA4H, DIRAS2, C4orf51, SMIM21, RAB2A, NALF1, SINHCAF, PLD1, SP2, MMP10, KRT85, STIM2, PBK, RPN1, KLF4, RAC1, HBQ1, RBM19, RREB1, DOCK8, ADAMTS5, CDYL, PRLR, ID4, TAC3, SMAD9, STX18, TRIB2, PRDM13, NUDT12, ASGR1, CTAGE1, TRIM63, SLC22A4, ABO, ADAM12, CYP24A1, ACOXL, PON1, CRNKL1, CXCR5, TMTC2, TBC1D22A, SPI1, ABCA13, NKAIN2, MMP13, ANKS3, HAND2, SLC12A5, CIDEA, KLF17, COL4A4, KIRREL3, DAB2, NRXN3, SLC25A24, LTBR, FERMT1, LILRA4, CHD3, DUSP16, ARSA, SCUBE1, CNTN4, MRPL14, BRD3, KCNMB2, PLTP, SYNPO2L, FAM174B, CD151, ZNF263, RNF144B, APBB2, KIT, PDE8A, ROBO1, ADGRB2, SMAD6, EMP3, GCAT, ZBTB20, STK3, FOXF2, CACNA2D3, GDI2, GRK6, SDAD1, ST3GAL4, HELZ, PBX3, CTNNA3, DDX18, DLC1, VPS37C, HS3ST3B1, AKIRIN2, TMPRSS11E, GRB10, WWOX, TBC1D3F, MAL2, TIAM1, TFEC, APIP, DCUN1D5, WDR7, ARMH4, BRINP3, EPSTI1, TTLL10, GRAMD2B, GALC, DIPK2A, CEMIP, ADGRV1, PLEKHG6, BCAT1, PSMD3, HGSNAT, FCGR3B, TNFRSF9, MRFAP1, LRRC75A, HAS2, PTPRT, KLF2, FUT8, DNM3, ANKRD6, HSF2, PPP1R3B, FRG1, FZD4, SULF2, ZNF462, CIC, POU2AF2, MTHFD1L, POMGNT2, B3GAT1, LPA, KIF6, NOD1, COPG2, DNAH14, UBR3, AP3D1, GAB4, PRDM5, NOBOX, PRKAR1B, ELAVL1, SENP6, CTSL, CARD10, POC5, PLG, WAC, SIRT2, FANK1, CELSR2, AMPH, PRR15, ANKFN1, ING5, CST5, USP25, DUSP15, ZNF608, FBN3, ZEB1, CARD18, EXOC2, NGF, CPN2, NXPE4, SGF29, COLEC12, TIGD4, NRXN2, BMAL1, IGFBP7, UBLCP1, LARP4, TSPAN8, ANKRD62, OBP2B, HGFAC, CYLC2, XKR4, B4GALNT2, TDRD5, CDCP1, P2RY2, SOD3, TAFA2, MRPL39, PDE4D, DCST2, SYT16, NAALADL2, PEX2, DHX35, SLC2A6, SNX18, FGF21, RMDN2, SOX5, SLC29A3, C10orf90, NUB1, EPHA4, C12orf75, GLIS3, GCNT1, COL24A1, ASNS, ZNF484, TCF21, EEF2KMT, MYH3, GRK5, MARCO, TTC8, FOXF1, CD72, RNF6, LRRN2, FLRT2, NCR1, KLF6, EXOC6, ADAMTS1, IL10, PLAC8, PEBP4, AHNAK, ANKRD33, GABRB3, DCDC2C, PLPP3, ATP5MJ, CNTN1, COMP, ZNF333, C11orf65, HTR2A, RASGRF1, HGF, KCMF1, TRPS1, CAMK4, HORMAD2, C6orf15, SHROOM3, HOMER1, SLITRK1, MEF2C, SH2B3, CECR2, C16orf95, SRD5A2, CDC73, CNTN6, SPTLC1, CGNL1, AHCYL1, TREML2, RNGTT, CRPPA, ESRRB, UGGT2, MAF, SLC22A5, TUBA3E, CPVL, TGFB1, BANK1, UGT8, ATP23, BBS10, CAND1, MRTFB, GFRA2, ADRA1A, RAPGEF2, MFHAS1, NACA, KCNJ10, BTNL8, TFCP2L1, ART3, NETO1, DAZL, FYCO1, C17orf67, UBE2L3, HHEX, SCGB2B2, WDPCP, PPP2R5C, CNTNAP5, CD48, PLCB4, APOH, ZBTB38, SPRY1, LGALS3BP, HLA-DRB5, NOTCH4, ASIC2, DKK2, PRDM4, IFNA1, CTSB, MED12L, QTGAL, PRKCZ, ST6GAL1, PRKCB, JMJD1C, PTPRN2, SPOCD1, ZFPM2, GBE1, FAM78B, SNX9, PDX1, MYH15, BACE2, PCDH10, COL27A1, RPS26, AFDN, C7orf25, SLC43A2, PCDH9, MAML2, KIF3A, CD244, SGCZ, RMND5A, CDH12, SUMF1, NTMT1, DENND5B, TNFSF8, ACVR2A, OCEL1, NRXN1, LNPK, RPS6KA2, PCSK1, PLAUR, MKX, CXCR4, RNLS, EYS, PLEC, FHIP1A, LMAN2, ADGRE3, DTWD2, DSC1, VAV1, AMPD3, CREB5, CHST9, HLA-C, NHERF1, KIAA0232, TBC1D26, SLC24A4, CSGALNACT1, HK2, BARD1, ADCYAP1, LGALS3, MTRF1, MFSD1, PTBP2, PTS, RAC2, DYRK2, KIF1A, RANBP3L, EPB41L2, DNAJC13, KCNJ6, GPM6A, KLKB1, IL15RA, CCDC146, PRDM14, MYT1L, NGEF, XPNPEP1, SCARB2, RPH3AL, SAMD12, SPINK2, TMEM114, OR52K2, ATP1B3, ADAMTS9, TNFRSF11B, SYT1, CCDC122, SORCS2, CHD7, HLA-DRB1, PTEN, NEDD1, KANK2, IL36R, OSR1, STAMBP, EPHX2, TNFRSF10A, TFAP2C, TMEM135, PCDH18, ANO2, TTPAL, NLRP6, MEIS1, UVRAG, CNBD1, SPDYE5, NRG3, NBPF12, PLEK, HLA-DQB1, C1orf174, CD34, SLC6A6, MICA, TNFSF11, AADAC, PECR, TRIB1, FGF23, UBE2J1, C16orf96, AUTS2, H1-7, EXD3, PCIF1, GGNBP2, ABAT, ATP2B2, GRXCR1, GYPB, PPL, PABPC4L, HCN1, PCDH17, TERT, SP4, CH25H, QTMAN, SLC44A3, MUC22, CA5A, PIP4P1, MS4A10, CORIN, ZNHIT3, ZNF398, VGLL4, FHIT, SEMA3C, TAFA5, GRIP2, FGF5, KIF4B, TNIK, RCOR3, AEBP2, CDH2, C3, RMND5B, SGSM1, MMP16, BRD1, ZNF519, MSX2, LCORL, DCPS, BAIAP2L1, GGTLC1, TMPO, LIN7A, IL7, HLX, MGRN1, SEC14L1, ADAMTS18, SULT1C2, SPINK5, RNASE4, LAX1, LRATD1, ROPN1, NFE2L3, TET2, KIF9, KIF26B, WDR88, ASTN1, NPY, CRYBB2, ARHGEF3, VAX2, LIMS1, FBXW10B, LUZP2, FTH1, SGK1, ARAP3, SNTG1, LRRK1, PUM3, IL26, CNR1, LRRIQ1, MKI67, CLEC4M, SLC34A1, GRIK3, ABHD2, DGKB, MTAP, CETP, TLR1, RPL9, DACT2, TNFSF14, CDH20, ELAVL2, TLE3, RHBDD2, CFAP61, FLT3, GPR12, FCN1, AMOTL1, TRIM36, LINGO2, DPP6, TXNL4B, ZBTB7C, FAM76B, SERPINA1, KHDRBS2, SPRR2F, CCL21, RHOJ, CEP170, HES1, MRPL36, ANKRD50, ADAMTSL1, ZC3H18, ZIC2, TAPT1, GREM2, PPP6R2, BCAS3, METAP1, SCFD2, BCKDHB, MAFB, SLC35H1, PPEF2, NLRP2, LCLAT1, SGSM2, PIK3CD, BACH2, CCL13, SPATA16, STEAP1, PFKFB3, MYO3B, FCHSD2, MAPDA, MEI4, CADM1, KCNC2, PRKCQ, MYRIP, IRF2
